Paper: PMC12532041 (part 4 of 7)
Source: Rummagene, which extracts columns of genes from supplementary tables. Genes are given as human symbols even where the study used another organism, and not in the table's order.

Column: NIHMS2113445-supplement-8.xlsx-Table_S11_Cross_Species-Unnamed_40
Genes (1772): GPR137C, MFSD2B, IFI30, ARHGAP24, DOCK10, PTGDS, CCDC40, DRC7, C5AR1, S100A8, COX5B, C1QB, HK2, NXT1, LIMA1, JPT1, BTNL9, TENT5A, GDA, P2RY14, PGAM1, ANGPT2, CLSPN, ANKRD6, TOX, GINS1, MCEMP1, KCNG1, SERPINH1, RASSF9, KCNRG, CENPM, IL1R1, AK2, PRKCE, HNRNPA3, UBA7, CDT1, FRMD4B, CENPF, NEURL1B, ASNS, PDGFA, MIS18BP1, ERP29, SMIM24, CD163, GP1BA, MCPH1, TGM2, MAPK11, ARHGEF10L, CARD11, SLC4A1, CENPQ, ITGA9, FXYD2, ZNF703, HS3ST1, GYPC, ITGB3BP, IGF2R, LCN12, CDKN1A, CLEC7A, ADGRG3, GYPE, DHX40, PDE4B, KDM4D, KLF9, CIP2A, BCL6, MARCKSL1, CTR9, TBC1D9, TCN2, VAMP5, METRN, SAMHD1, ACHE, SMOX, PSMA8, MTFR2, MTMR11, CLEC4A, UCHL1, POLE3, ATM, TESPA1, ANKRD33B, EZH2, PLA2G12A, TMEM119, ZCWPW1, TMEM88, POLD2, DEPP1, CHRNE, UNG, MSRB1, PREX2, BGN, ARHGAP29, P2RY13, CFD, ATF5, RFX8, SLC22A4, SNRPB, NUBP1, MCM4, CLIP4, KLF3, FEN1, PECAM1, ZDBF2, STXBP6, DUSP6, IL17RA, CBX5, ENDOG, ZHX3, UBA2, GUCY1B1, MS4A3, EYA1, FCRL1, CRYAB, SDHB, CCT6A, NPAS3, TEX15, TMEM108, GP9, FPR1, MT1G, MEDAG, SLFN5, MUC13, GOLM1, MTHFR, POLR2J3, TEX14, SAPCD2, GCLM, RNASE2, CBLN3, ANP32E, REEP2, NR4A2, DOK2, IQGAP3, ANKRD44, SHMT2, ZG16, ISYNA1, ENO1, MCM3, ZDHHC14, HSPB2, ANXA5, MRPL18, PCDH9, TNFSF8, CHEK1, ZNF503, INSM1, FHIT, SATB1, GNL3, ANXA3, ENKD1, SLC2A5, FBP1, HELLS, IER2, KLF7, PTGER2, EPB41L3, FBXO5, TRIM6, IER5L, LSP1, CYP51A1, BUB1, HSP90B1, DACH1, GSTO2, IL12A, LMO1, GLIPR1L1, TOPBP1, ATP7B, SASS6, NOTCH1, GPS1, CSF1, GATA3, MTA3, GPSM2, G2E3, NCAPG, VRK1, HSPA14, MCTP1, CMPK2, ITGB7, ITGB3, PKIB, STIP1, MAML2, HPRT1, TMEM14C, CRACR2B, STMN1, DDIT4L, DNAJB11, RANBP1, CDCA3, KEL, HOXA1, DIRAS2, UTRN, MIMS2, PIM1, POSTN, SLC9A9, LMNB1, HOXB6, PBK, CLU, YBX1, EMP2, CD7, MAF, SELP, BMP2, TNFRSF13C, ISG15, AXL, THBS1, ADA, CSRP3, CLMN, ZWILCH, FXN, FMC1, FIGNL1, CD3D, LGMN, FAM43A, SLC45A3, MSI2, OAS2, ITGAX, CHLSN, SIRT5, PRKCH, SLCO5A1, TIPIN, DCTPP1, KIF18B, FSTL1, SLC29A1, ADGRG2, TNFSF10, NFYB, CAD, IGFBP7, P4HB, EXO1, CPOX, DNM3, SLC22A15, RIPOR2, NUP107, MYO1F, AGFG2, CHCHD2, ADGRL1, PRF1, SGK1, REXO2, TIFAB, RASGRP2, NUDC, PTN, METTL1, FJX1, TPM4, SHMT1, BCL2A1, RHOB, SMTNL1, PLK4, GRAP2, RGS7BP, PIMREG, GBP6, CDC25B, SCIMP, CCDC34, HOXA9, FZD7, HPF1, TMSB4Y, ANK1, GPRIN3, CD5, LSM2, TINAGL1, CX3CR1, SLC2A1, BTLA, LRR1, SERPINF1, MCM6, PLEKHA7, CDH1, FOS, RNF157, TMEM158, LSM8, GPAT3, CDKN3, CYFIP2, SLC2A13, GBP4, PPID, CCNF, AP1S2, FABP5, HSPH1, CCL3, ALCAM, TSPO2, STAT1, ARFGEF3, PTGES3, NEURL3, LOXL2, TAF9, PGP, STYK1, CHDH, ACTN2, KBTBD12, ADK, SIGLEC6, ATIC, IL1R2, PSMC3IP, ALAS2, ESCO2, ACER2, CD34, TRIM62, RHOBTB3, GTSE1, KIF15, MSMO1, CLEC12A, DYNC1I1, HBA2, ZYX, DTYMK, NRF1, SPC25, LAT2, UACA, ST8SIA4, VSIR, SLC24A3, CCR5, CENPK, BASP1, CD8A, HOXB2, U2AF1, ANGPT1, CLEC10A, ECT2, NFKBIZ, ZEB2, GINS3, MRTO4, SKAP1, EMB, RASD1, SLC7A7, AFF3, PTGS2, PRR11, NIPAL2, ELANE, MTUS2, COX8A, ANAPC5, CXCL11, RAPSN, PRR5, SPATA24, ERBB3, NCF2, CHAF1B, SPTB, PAX5, MAPKAPK2, RNASEH2B, CCDC152, CDKN1C, MMP17, SLFN12, BANF1, SEMA3D, MAFF, GPR174, JUN, ART4, PRC1, LTF, HSBP1L1, SERPINB10, MAMSTR, UFSP1, GPR161, FAM107B, SCIN, TSPAN5, UBAC1, TOX3, MRPL36, ORC1, RAD54B, BTG1, SLAMF1, NAA50, TNFAIP3, TRAT1, PHLDA1, TUBA8, ANGPTL4, HCN1, SDSL, SIVA1, HIGD1A, PPIL1, OGFOD3, SACK1D, DBN1, TACSTD2, NDUFAB1, UBE2T, SLC43A1, ZNF575, NICOL1, TPI1, COL16A1, RAG1, SEL1L3, CDC45, GIPC2, LIG1, DPYSL3, POLA1, COL14A1, CD93, AEN, MYH10, IFI44, TYMS, DNA2, PPA1, MAD2L1, PGLS, ZNF23, DCK, SFRP1, DUSP5, MAML3, TTK, ACOX2, DQX1, GNAI1, UNC119, AUNIP, E2F3, CCR7, NCAPG2, CCT8, MPO, PSMB10, EMILIN2, TMEM107, ATAD3A, RAD18, FDPS, DENND4A, NEDD9, BRIP1, CST7, CSF2RB, RNF168, NASP, KIF22, WDFY2, MAGOH, RFC1, CD37, ASPRV1, IPCEF1, OTULINL, CTLA4, CDV3, GP5, MRPL33, XRCC6, DUSP1, TOP2A, SLC36A4, SYNE2, PPP1R15A, ADAP2, SFMBT1, ZNF385A, NOLC1, TECPR1, PLPP3, TSPAN18, DBF4, SMC3, RPA1, PODXL2, CENPU, FCMR, PCLAF, OAT, GOT2, HMBS, NR4A1, NCAPD3, SLAMF6, BTG2, TREML1, LTB, PDE5A, CBX3, TUBB4B, GPATCH4, PDAP1, DCSTAMP, ERP27, SLCO3A1, KIF23, RBP1, EPOP, SRGN, PCDH7, CLEC11A, PRELID3B, CDC25A, MELK, MS4A1, SIPA1L1, RBM47, CCNE1, LPL, ZRSR2, FZR1, RNF182, PKHD1L1, LAMA4, ATF7IP2, KIF4A, POLA2, WNT10B, CORO1A, IL1RN, SAPCD1, IPO5, HCK, MAP4K1, IER3, NAP1L3, PRDX1, COXFA4, SMAD7, PCNA, USP1, SYCE2, CENPH, CCDC136, SSR4, F13A1, VIM, SDC4, AHNAK, SELENOM, ARG2, FBL, CDC7, P3H3, SSR2, SPIB, KPNA2, GLRX, RRM2, CYTH4, TACC3, SMC2, KDR, WFDC2, ETV1, PADI2, ADGRE1, ARHGEF39, CPA3, CD247, TUBA4A, NOP58, ODC1, PBX1, CXCR3, A4GALT, E2F8, FYB1, FBXL13, ID3, RYR3, SLC25A37, EGR3, KLRD1, TPM2, SLFN13, ENDOD1, HSPA4L, TSC22D3, CHST15, RFC4, PNO1, MPP7, IDH2, DIAPH3, IDH3A, HNRNPAB, KCTD12, UNC93B1, GPR171, CTSB, SLC18A1, ANP32B, UHRF1, FAM209A, PRKAR2B, NET1, SLC8A1, GSPT1, FHL2, RBM3, BLM, TIPE1, DERL3, TMEM121, SOCS3, NAP1L1, CISD1, UPP1, OPTN, LPAR1, IL2RB, GMPR, MYBL1, GRB10, PRDX4, PTGS1, MAFB, RAG2, ALDH1A1, TTF2, FUT7, SFXN1, PDGFRB, CD48, SCN3A, ATP1B3, HMMR, FFAR2, AQP3, FKBP11, OASL, SLC25A21, TEX30, PDIA3, EIF3B, ARL11, CENPA, F2R, RNF43, GZMK, RTN4RL1, RASL11A, RFC5, KNSTRN, NECAB1, GPR183, CCRL2, CDKN2C, PIF1, ARL5B, C4orf46, CHCHD4, EVL, BAZ1A, KCNE5, SRM, TMEM229B, ITGAL, TERF1, PLAC8, SHISA9, UQCR10, FLT3, PLD4, PPAT, EGR4, NAALADL2, FCRLA, TICRR, GADD45G, SYNE1, CMYA5, NPTXR, VLDLR, PMAIP1, PTPN13, NEIL3, CORO2A, KANK2, GTF3A, CAPG, COX5A, MZB1, RTKN2, CD74, CCL23, AKAP12, RGS1, DNAH12, BCAP29, RUNX1T1, IFRD2, SNRPD3, CDC14A, MYLK3, CTSS, TMSB10, XPC, NECAP2, CD244, CALM1, ATP1A3, GIMAP4, CHGA, ZNF541, NRGN, SMC4, ST8SIA1, SLBP, SOCS2, CCDC18, ITGAM, GATA2, COTL1, SLC17A8, POU2F2, GAL, APEX1, TRIB2, GSR, WDR76, CITED4, STXBP5, RPN1, USP51, MAP1B, SLC14A1, REEP4, NSUN2, TBXA2R, POLE, HOXA10, SAT1, SMARCC1, MGAT5, NCEH1, COLQ, EPOR, BLK, LILRB4, HJURP, AAAS, HMGB3, DKC1, CD3G, CSF3R, TGFB1, RIF1, EVI2A, PSMG2, BLNK, SNRPF, KCNC1, PYCARD, RPS27L, GOLGA4, PLK2, SENP1, S100A10, SKA1, VPREB1, AIMP2, SETSIP, TESC, ADAMTS1, CHMP4C, RASAL1, TXN, NUCKS1, ESAM, GAR1, TRIB1, MILR1, OVGP1, SNCA, PPP1R9A, BHLHA15, ATP8B4, PPP1CC, PHLDA2, TRPC6, PRKCB, RTP4, SLC7A11, SLC25A48, DMKN, UBE2E2, CLEC4D, HOXA7, ITGA2B, KMO, RND1, CDCA7, GATM, CEBPB, STXBP4, FOXM1, HMGA2, TAGLN, RRM1, GDF3, LYAR, COX6A2, TRIM59, MAP7D2, MXD3, HLX, SLAMF7, PLAUR, ABCB1, DEPDC1, EHD3, CCNB1, SLC40A1, E2F2, CKAP4, INCENP, FAM178B, HAUS5, SPICE1, CGAS, SMC6, DZIP1, CDK19, ZMYND10, CYC1, PSRC1, C1orf162, B4GALNT1, EIF1AX, SOX4, GAPT, DHRS4, XCL2, PLK1, TUBB, RCVRN, FAM110A, P2RY1, CAVIN1, IGFBP4, MEF2A, FNDC4, MEIOB, LIF, JUNB, CENPN, MBOAT2, RMI2, NDUFAF4, WDR18, USP2, ADGRL2, MME, TIMP3, PDZD4, TRIP13, PAK6, PRTN3, MMP16, PRIM1, SMIM1, FAM111A, NUDCD2, CHRM3, RBBP8, TXNIP, PTP4A3, RHAG, TK1, QDPR, BEX3, TROAP, PARP1, PGR, MPL, KIF14, TRPC1, PGK1, TJP1, DHRS13, PSAP, TENT5C, NDE1, NXPE2, CTNNAL1, TOMM40, PIDD1, TNFAIP2, PROCR, RAD51B, SLC27A2, MCM10, NBEA, CFP, ISL1, NDUFAF2, MYO1D, POLD1, SLC12A6, CAV2, MST1R, YDJC, CCT3, RHOJ, ARL4C, COL19A1, CENPW, WDR62, GLRX5, HAUS4, CLDN15, SH2D4A, SPP1, HAUS1, CLDN5, PA2G4, ARMCX2, ICAM4, OR2W1, RAMP1, ST3GAL6, CCL4, HSPA5, TRIM47, PAQR5, EIF5B, NCF1, CDCA4, HOOK1, OLFM1, SELENBP1, ACSBG1, IL12RB2, PPM1G, HAUS8, GSN, HSPE1, PDK4, NOP10, NUF2, ATF3, NANS, CDCA5, ACP5, MYBBP1A, NSG1, C11orf96, HNRNPA2B1, ENTPD2, CCDC171, KRT18, HK3, TMEM238, TFDP1, KDELR2, COL18A1, AR, SERPINB1, N4BP3, PHLDA3, BCL2L11, LTBP1, PROM2, F8, CCNE2, GRIA2, PIK3IP1, THBD, CUTA, ANKLE1, HOMER2, DPY30, VWF, BORA, TST, DACH2, CYP26B1, MGST1, DSG2, PUS7, NFIA, EZR, KNTC1, SNAI1, CYBB, KLHL23, BRCA1, CCDC141, SELENOH, PSMD1, CASS4, KLF1, EIF3A, RFC2, TCF7L2, PSMB8, GLIPR1, RGS2, THRB, CD2, RBM38, CCDC68, CA1, SERBP1, MYBPC3, SLF1, GEM, MYC, ITFG1, FLI1, IGSF6, HASPIN, LARP1B, SUZ12, CEP128, TM4SF1, HCST, MIF, SLC22A3, CAVIN2, CAST, SPI1, MLLT3, CD53, NAV1, PKLR, SPINT1, NAV3, SERPINB2, FGF22, CD69, SNRPD2, TSPAN33, MGST2, CAMK1D, SGO2, TYROBP, SYNM, PAN3, GIMAP7, MDN1, HEXIM1, SUV39H1, TUBA1A, CCSER1, NME1, BZW2, PLS1, KCNAB3, MTHFD2, SNED1, HACD4, RNF213, NPM3, SNRPA1, ARHGAP11A, ME2, CAVIN3, LSM6, NT5E, TUBG1, NHP2, CD3E, ASF1B, BAG2, GSTM3, PLCL1, MCM2, ATP5F1B, AP3S1, RUNX3, FKBP4, SGMS2, ADRB2, FRRS1, GDF15, EYA4, LSM3, CD180, HMOX1, CKS2, CXCL16, ABCA1, PTPRR, NDN, SPAG5, MARCKS, PHGDH, CKM, CD44, DNTT, PLCB1, OXCT1, HSPA8, HCAR2, VIPR1, ORC2, CHAF1A, TTLL7, LY6K, CALN1, ZFP36, FANCA, WDR54, MRPL42, CACNB2, PPIC, CEP89, KLRC1, IRF8, PPBP, SKIL, GALK1, TMC1, RRS1, ATP5IF1, HYOU1, JCHAIN, SLC43A3, LDLRAD4, PLXNC1, CA2, SPON2, PLBD1, PVR, VCAM1, TIMM50, CD300C, HPR, KCNG2, MAP1A, NFKBID, KRTCAP3, KIF2C, MRPL12, EPB42, CELF2, SMIM5, FYN, RFC3, EIF4A1, RHD, AQP1, ANLN, MMP27, ITGB2, DBI, NT5DC2, RBM44, EIF5AL1, LGALS1, EXOSC5, PIGQ, HOPX, RSAD2, TTC13, PDE10A, SPTA1, PRKAR2A, BIRC5, NR3C2, RAD51AP1, SPC24, ESPL1, RFLNB, CCR1, CKAP2L, ARAP2, SPDL1, SIGLEC1, VEGFA, KLRB1, ALAS1, LRRC59, ARPP21, CKAP5, REM2, GPAA1, E2F7, RASGRP3, RNASEH2A, RUVBL2, PDIA6, PITPNC1, FECH, CENPI, BUB3, FSCN1, CDK6, DNAH8, COXFA4L3, WNT5B, NEFH, OAS3, ITGA4, SLPI, NOP56, LEPR, CCNA2, P2RY12, PID1, NRM, MASTL, PSAT1, PAICS, SUPT16H, STK17B, ACY3, MCRIP2, EME1, NUCLEOLIN, BAZ1B, SERPINB8, TULP3, TMEM109, PAQR9, TMEM176B, NSD2, FLRT3, FOSL2, SSRP1, CDCA2, POLE2, IL4I1, PCNT, CLEC4E, IL10, GADD45B, FH, MS4A6A, ARL5C, CECR2, RBBP7, NKG7, ADD2, LYST, CHTF18, NCALD, PSIP1, FAM117A, HNRNPF, IL4R, HLF, CLIP3, ERMAP, MTHFD1, PLOD2, OSGEP, S1PR1, SKA2, PARP8, C1GALT1, CALR, PACSIN1, VCAN, CNTLN, PTPRK, PKMYT1, ZMYND19, RAB27B, POC1A, SRSF2, NSL1, RAB31, PLEK, ABI3, BIN1, EIF1AD, GART, METAP2, LMNA, LZTFL1, ATAD5, C12orf75, DTL, GAPDH, MN1, STIL, TSC22D1, CD86, MINPP1, LCK, HES1, ICAM1, TKT, BCL2, HAT1, CLEC1A, HORMAD2, DAP, ARHGAP15, GPX8, CENPP, SNX22, DNMT1, CKS1B, SSTR2, CEP55, NUDT5, DIAPH2, MLF1, AGPAT5, FHDC1, DDX21, PLXDC2, CCR9, DAB2, MCM7, DUSP4, NKAPL, PRIM2, RCC1, TMEM97, DUSP2, CACYBP, HIRIP3, HSPA4, NMNAT3, TPX2, LSM12, RBP7, SHCBP1, MATN4, TM6SF1, NELFE, BICD1, KIF21A, SERPINE2, NEK2, ATP1B2, KIF11, DDX4, ARL6IP1, SPARC, BLVRB, NUP85, CAMK2N1, PTPRC, MAP3K8, NSMCE1, MNDA, ZBTB16, CD96, RRP1B, DYRK4, ACTG1, TCOF1, HDGF, NCAPH, IL6R, SEMA4A, UBE2S, MMS22L, ZNF367, AXIN2, DSCC1, NMRAL1, ARRDC3, DLGAP5, GINS2, HDGFL2, CENPE, SHISA8, RCAN3, SIDT1, PADI4, CLTC, IL1B, SELL, DGKE, CD84, NRIP1, MYEF2, OSER1, CCDC62, TCP11L1, CIT, LPAR6, MALT1, QPCT, ZFP36L2, NUPR1, CIB2, DUT, OSM, RAP1B, TUBA1C, BMF, A1CF, DHFR, RAD21, AURKA, CRHBP, MAGT1, CDK1, SDF2L1, SOX6, BARD1, GAS7, MND1, MYL10, MMRN1, PAPSS2, BFSP2, CCNB2, GEN1, PLS3, ENHO, NPC1, BOK, APBA2, BCL11B, EGR1, GFI1B, BEX1, FCN1, RNASE6, LIN9, CENPV, CTSH, GFRA1, UMPS, CDC20, ASPM, RNF227, CYCS, RAB44, GNB4, ZNF462, TGFBR3, CD28, C18orf54, NCAPD2, CDC42EP5, TNFSF11, RECK, ATP5MC3, TLN2, TMEM51, ZNF202, CD36, WDHD1, GNG12, ACKR1, LGALS3, HIP1, PPP2R2B, TNIP3, LTA4H, IFIT1B, ARLN, SLC16A11, IL18RAP, SRSF3, DNPH1, RPA3, UBE2C, RAD54L, KLF2, EXPH5, NFKBIA, S100A6, GNG11, BIRC3, ALOX5, RBBP4, CASP8AP2, GFRA4, EPS8L2, ECM2, SIGLEC8, TF, CEBPE, GMNN, PIM2, LBH, TSPOAP1, PHLDB2, LY86, KLF8, CITED2, NUP37, EMP1, PDZK1IP1, SAE1, CCL17, AFP, CDKN2D, S100A4, SPHK1, FNDC3B, CEBPD, TCP1, IMPA2, KLF4, REC114, KIF20B, IL18R1, RANGAP1, EBF1, RGS18, TPBG, LCP1, NEB, HES5, CDK4, RASGEF1A, RBMXL1, PKM, ALOX5AP, B3GALT1, JAM2, GAS2L3, NABP1, RGS10, PDCD4, CD9, BANK1, HDC, POLR2F, SLC25A5, NPDC1, ALAD, BNC2, CRIP1, MECOM, EXOSC8, RBPMS2, MDK, ZBTB20, ERCC6L, YBX3, JUND, PCDHB4, CDC25C, HMGN5, CD226, DDAH1, RAD51, AUTS2, RAD50, WDR4, SAMD14, CENPL, RNASEH2C, COX6B2, CDC6, CSRP1, CRELD2, TIMELESS, DYNLL1, CNN3, IL7R, PPP1CA, CSF1R, TFRC, MS4A14, ADGRE5, SLC25A39, CHIA, IGF1, S1PR5, CCND1, RACGAP1, RAB7B, PRKDC, CKAP2, SLC4A8, DAAM1, TGFBI, SLC11A1, CD79A, BRCA2, UCHL5, SDC1, DOCK1, MNS1, SELPLG, GATA1, PDLIM4, LGR4, ATP1B1, NDRG2, MATN2, AURKB, KIAA1217, KIF20A, ZFPM1, PRSS57, CDK2AP1, RORC, MANF, HSP90AA1, SLC18A2, BEX4, C1QBP, YWHAH, PRMT1, CEP57, S100A1, TCF19, KLF6, ZC3H6, EMCN, FTSJ3, KDM6B, HSPA1A, LIM2, ACSM3, CD52, ETFB, FZD2, SH2D5, ACBD7, TIPE2, RALY, UQCC2, CSGALNACT1, EPDR1, TEDC1, KLHL13, IRF1, GFI1, KHK, APOE, DNAJC9, CRISPLD2, RFESD, FMN1, LAIR1, TNFSF13B, RUNX2, ASS1, TUBB2A, KIFC1, TRAF1, PTMS, CLEC5A, KIF18A, E2F1, MYBL2, MCM5, MEF2C, TUBA1B, ERI1, SNU13, CD160, IL10RA, FZD8, SLC16A6, UQCRQ, MYOM1, FMR1NB, FCER1A, CHCHD10, NRP1, SYCE1, DHRS3, PFDN6, ZIK1, CD4, IRF7, PLIN2, TNF, DTX4, HMGB2, CXCR4, SGO1, FCER2, SLC15A2, IER5, SEMA4G, HSPA9, NDC80, EGFL7, CDK5RAP2, MTUS1, DONSON, CERS6, DAPP1, GBP5, MS4A2, DEK, PHB2, MOGS, PARP14, FILIP1L, CCR2, C8orf76, TFF2, HNRNPD, CTSG, ECM1, TRAIP, SNRPD1, LRTM3, SELENOP, TMEM237, HINT1, RPA2, TCF7, ATP5ME, APOC1, CDCA8, NUSAP1, UBE2M, GZMA, MKI67, ORC6, KNL1, TENM4

Column: NIHMS2113445-supplement-8.xlsx-Table_S11_Cross_Species-Unnamed_47
Genes (1455): IKBKE, HS3ST1, RHPN1, CACNA2D4, SH3GL3, RAP1B, NCF1, MAP4K3, SLC26A8, CD48, DEPDC1, RIN2, ASNS, F13A1, SLC26A2, SMC2, KHDRBS2, ZNF449, TEKTIP1, PBX1, UNC93B1, FAM171B, WDR25, CHCHD10, SLC11A1, NOL4L, IFI44L, TRIP10, ACSS1, AP3M2, NLN, TNFAIP6, GZMB, PHGDH, PRDM16, CAPN10, STRADB, ZFP41, EXPH5, FEZ1, CHRNE, ZNF383, PHLPP1, SLC5A3, CNN3, RPL3L, DHX35, RUNDC3B, CD84, HSF1, MTHFR, FOS, NEGR1, FRMD6, DUSP18, LAT, MAGED1, TGFBR2, OIP5, GFOD2, ALDH1A1, ZBTB20, ZKSCAN7, MTHFD1, MRTFB, PHF6, PTPRS, DHFR, MKI67, PRR5, ATP8A2, CD247, P4HB, ATP5IF1, DTL, TMEM79, PDZK1IP1, POU2F1, AREG, LMNA, S100A6, RASL11A, CPA3, C17orf58, GZMA, AURKB, MCM4, HSPA8, COX15, LCA5, STAB1, APAF1, NEK2, PYGM, TPX2, POLQ, PATL2, TXNDC11, IGFBP7, PARP8, HOXB6, WDPCP, ODR4, ZNF354B, HOXA7, SRGN, CDC45, SRGAP2C, ATF3, CKS1B, FYB1, LY86, SMYD3, BANP, EPB42, SPATA32, ROGDI, CREM, FHOD1, C1GALT1C1, EPDR1, PACRGL, COX6A2, OSM, ABAT, STMN1, SLC17A9, LMBR1, CSF2RB, LYPLAL1, UGT8, EFCAB12, OTULINL, ANKFN1, DDX28, TRIB2, RFX8, TNFRSF1B, CEP126, RUNX2, EVPL, G2E3, UBE2T, CEP70, AFF3, STPG2, RRM1, IGSF6, TBL1XR1, PMEL, ZBTB38, TGFBR3, ZFYVE9, FGR, MYPOP, CLNK, IRGM, NEDD9, CEBPD, ZFP36, EFEMP2, EHD3, GRAMD1C, ITGA2B, MNDA, SUCNR1, ITGA2, GADD45B, BSDC1, JUNB, HSPH1, CCNB1, ZNF35, ALAS1, GDF11, SLC25A21, CDKN2C, NELL2, LRRK2, NLGN3, P2RY14, SENP2, TIGIT, BLK, YIPF6, GIMAP4, MARVELD2, CD86, SLC2A10, CLMN, CCL4, HMBS, COMMD10, DUT, IL13RA1, KCTD3, HTRA3, CD93, CIITA, KCNQ5, CILP2, SMIM24, UCKL1, PYCR1, EPCAM, CCDC18, RGS2, MYO1F, P2RY1, PLPPR3, TUBD1, CD36, BORA, MELK, CDCA5, RAB27B, CAST, GUCY1A2, DNMT1, DPEP3, ZFP3, EPS8L2, ZNF77, TMEM185B, METAP2, TRIM5, SLC12A6, TUBA8, ERI2, TPST1, COL19A1, CD3G, TEK, SPPL2B, LRRCC1, ARL6IP1, STXBP5, ATF7IP2, STIM2, CES2, BTBD8, SLC10A4, CENPW, PCNA, BEX1, RASSF4, MIMS2, WDR7, L3HYPDH, SCLT1, DCAF17, BLVRA, CASP3, C1RL, IKZF2, ETS1, ZNF438, PDGFD, TREM1, SYDE1, PECAM1, NUCKS1, PXK, SNTA1, C11orf65, FRAT1, SPON1, CCDC112, PSPN, G0S2, DAB1, CDKN3, SLFN13, MLF1, HCK, KCNH2, NEIL3, FLT3, AP4E1, RETREG1, SLC24A3, IRF4, C7orf57, CSF1R, LTBP1, PRKG2, SPAG6, MAN1A1, CFD, AGTRAP, CEP85L, NUSAP1, TSHZ3, KANK2, HSBP1L1, YBX2, RBPMS2, ZNF202, FAM161A, ZMYND8, PTPRO, SCARB2, PIF1, ALAD, VIM, TMEM144, PRDM2, SYT14, SLC39A4, PER2, SLC7A2, ENDOD1, KMT2C, NECAB1, ADGRE5, CEBPE, ABCB1, PLK2, RAB31, IQSEC3, TG, CDK19, TRIM6, TSEN2, ACVR2B, TEC, MYC, SNIP1, CENPK, SLC7A8, PRADC1, FAM209A, F2R, C21orf58, PLA2G4C, CSRNP2, RETN, MX1, SORL1, PIK3IP1, SLC9A9, FKBP14, DLGAP5, NAALADL2, SLC2A5, SLC44A1, RIBC1, SOX4, DYRK3, LAT2, MARCKSL1, ZFP36L1, SIMC1, MFSD2B, ZSCAN29, B4GALT2, NEXN, CENPV, ITGB1, SLC22A23, APOA1, TYW1B, TTLL11, BCL2L11, PDE1B, TYMS, FOXM1, DNAJA4, IRX1, MGST1, CD6, TBXA2R, BCL2, LMLN, VOPP1, RPL22L1, IKZF3, RASGRP3, AHNAK, MANF, NDFIP2, ORAI2, PI4KB, NR3C2, DNAJB13, KIF14, UCK1, CD3E, FAM13A, CKAP4, TTF1, CYSTM1, MEIS1, TRIB1, FHL1, FEN1, PCBP4, UNG, SLIT1, CEMIP2, TP53I11, STAT1, SMAD5, YEATS4, HOXA6, FNDC3B, TRH, UBE3D, ARFIP1, ANKRD28, DHX58, TNFAIP3, LYST, CCDC146, SULF2, CA1, ANXA1, ARHGAP27, TMCO6, MTBP, PRKN, ASPM, FBXL13, EBF1, RHAG, GPT2, AQP9, CCNB2, CLDN15, S100A8, MAPK8, SRSF12, C1orf159, NUF2, LHFPL2, RYR3, KIF4A, XRCC2, GALNT6, GTSE1, DEPDC7, GRK3, RNASE6, MCM2, LHFPL6, C1orf162, CENPH, GSG1, ARMCX1, SDF2L1, FARSA, CRHBP, CCDC78, CNRIP1, CENPE, ECT2L, BCL2L14, IDE, CD22, IFIT2, PARP11, TMEM62, EMP1, BTBD9, FHIT, CD2, PNPO, CORO1A, NEURL4, TYROBP, TIGD3, B3GNT9, IRF1, PLEKHA1, RGCC, CD34, P3H4, QPCT, GMNN, HSD17B14, TFDP1, STK33, NRBP2, HMGN5, MDK, MCM3, ADA, ANXA3, PTCH1, KBTBD12, PUS3, P2RY10, CDC42EP4, CCT6B, HSP90B1, DGAT1, CDT1, EPB41L5, ARL13B, YBX1, SOCS3, TMEM129, ZBTB46, CALCRL, CLEC14A, KYAT1, RAB30, SERPINE1, ZYX, STK39, EOMES, UBXN11, AOAH, ID2, ARHGAP6, ZFP82, ESCO2, HIPK2, CD3D, CLEC9A, PLK4, PAFAH2, LEPR, STRIP2, SPATA17, DIAPH3, ATP8B4, DHTKD1, SSTR2, SLC14A1, HRH2, LZTS3, SNAI3, MS4A6A, CDK2, PKIA, SLC38A5, NCAPG, PLPP5, CARF, IFT22, C9orf72, PLAU, PLIN2, KIF11, CDKN1C, TFR2, AMMECR1, EVI5, JUN, LIG4, ZNF385A, LPAR6, TEX14, SPIB, DNM3, TXNDC12, PCLO, CLEC11A, ITGAL, CFAP210, DERL3, PFN2, DCAF11, BIRC3, CCL3, TPM1, FERMT1, ZNF205, MOAP1, KIF20B, PMFBP1, ARHGEF39, WRN, CD4, ZNF182, CHFR, SPNS3, CDH9, LANCL3, ZBP1, LRGUK, CST7, TMEM204, SLAMF1, FN3K, KIF15, IFIT1B, RAD18, BMAL2, PDIA4, CD24, TFEB, KLHL13, PRR5L, PRMT9, DMTN, NFIA, ARSG, SLC16A10, ZMAT1, CD82, IER3, STOM, NPW, CITED4, APOL6, CSF1, DNA2, NEFH, RECK, WBP4, IL7R, C19orf44, ADRB2, PAG1, SPINT1, CDCA3, NEO1, SNX22, SAMHD1, LRG1, CNR2, TXNIP, CALM2, CEP97, GPRIN3, PHF11, DUSP6, TTLL12, VSIR, STIL, VAC14, SEH1L, SPHK1, SAPCD2, STAC3, CACNB2, NOP10, SIRPG, ARHGAP10, ERMAP, VCAN, SLAMF7, SERPINB8, SIGMAR1, PLXNA3, MBOAT2, BTG2, CGREF1, CKAP2, XRN1, NUP88, STAU2, NOXRED1, MTSS1, ARHGAP11A, CHST10, SPON2, PODXL2, PRKCZ, PRC1, CABP4, IFI44, EFHD2, CCR1, SAT1, API5, CDCA8, IRF5, HEMGN, CSF3R, TMUB1, SLC33A2, TNFSF13B, CEP162, ABCG1, ST3GAL6, ARSB, TBC1D32, TNFRSF25, CDC6, CDC25A, MAML3, NUDT12, CENPF, MAP1A, NCAPH, PIM1, TNFSF4, TUBGCP6, HMGB2, BAIAP2L1, ADAMTS1, IL17RA, TMEM97, CCDC73, RTKN2, PLA2G1B, SLC18A2, CD69, ME1, CARMIL3, DRC9, MTMR11, CDCA2, BRCA1, PBK, CHST2, FMNL2, LAMB2, RFC3, CREB3L3, MAML2, MCM10, PJA1, CENPA, HOOK1, ZNF174, RIF1, SIPA1L2, STEAP3, HACD3, RAP1GAP2, ITPK1, GLCE, RAB40B, GATA1, SLAMF6, PAWR, ATG14, GTF2E1, KNL1, PRR11, MPP4, PDE4B, RRM2, ERCC6L, GPR155, CD74, DSE, RALGPS2, TOP2A, VNN1, LSP1, TASP1, CIP2A, CCDC141, RPGR, NAPG, RGS1, PRAM1, GUCY1B1, DPP7, PIMREG, DRC10, DNAJC9, EPOR, N4BP2, CEP152, HDHD3, SHMT2, ZC2HC1C, FAM107B, EGFL8, ALDH7A1, KCTD12, CD200, NET1, LDB2, AMIGO2, ACP5, CALN1, GIMAP7, BACH2, CUBN, OPN3, PHKB, LCORL, PLK1, CSTF2, SLC29A3, SV2A, BSPRY, OCLN, PRKCH, MGAT5, EFHC2, NPHP4, ANKRD12, HSP90AA1, MPPED2, CLCN4, EXOC6B, NAPEPLD, CPED1, SERPINH1, TMEM214, VMP1, ADGRG3, PPP1R15A, SH3PXD2A, PRRT3, SBF2, TENT5C, CXCR4, TFB1M, ZSCAN12, REXO2, FAAH, TRIP11, MAL, PTMS, TMOD1, KDSR, KCTD11, ANKLE1, GPAT3, MAPK13, GRN, SHD, PLXDC2, KLF6, PLCXD1, PSMD5, B3GALNT2, KIF7, ATP7B, MNS1, MS4A1, CPPED1, C20orf96, MYO9B, CRYBG1, MTMR2, PLEK, CCDC34, MOK, SPAG8, PRKAB1, ELANE, MET, ACTG1, SESN1, CDC42BPA, HOPX, CD244, SLCO2B1, S100A11, CCNA2, TUBA1B, CPM, TCF7, CAPRIN2, ZDHHC13, RBBP8, GPR183, TNFAIP2, PRPF4, TERT, NINJ2, PLA2G12A, VASH1, KIFC1, UBE2S, IL18RAP, ITGA9, ST6GALNAC3, FUT7, FCER1G, PODXL, MT1G, THOC1, NDE1, MZB1, KIF18A, SEZ6L, CPXM1, SGK1, CLSPN, CDC14A, CALR, KCNK6, MYCBPAP, SERPINB10, SMC4, SMC1B, ICAM4, THEM6, PLXNC1, NKAIN2, AMZ1, NOLC1, HMMR, OTUD7B, PRKAR2B, JPT1, DAAM1, CD7, FAM89A, EIF5B, RBM47, HBA2, ID1, TMEM267, OBSCN, NEURL1, CENPL, CTC1, CHRDL1, BAIAP2L2, OAS2, SETBP1, PPP1R3D, SKA3, OTUD3, C17orf100, RAB11FIP1, ILK, CYBB, FKBP11, ADAMTS10, IL6R, TSC22D3, PKLR, EHHADH, ADAM8, CKS2, FITM1, RNF213, PLAC8, DPF3, SLC25A15, RFESD, GALK2, MCM7, PRRG4, TXNDC16, CDC42BPG, TMEM116, PHKA1, CAVIN2, TMEM8B, HJURP, C11orf96, GATA2, GRIK4, AURKA, NOD2, SYTL4, SELENOP, MICU1, DOCK10, G3BP1, LTB, ANKRD27, RGS18, SLC38A6, PDZD8, CDK1, SPTA1, EMB, RNF208, BICC1, ST8SIA6, FAM89B, CENPU, ST6GAL1, MAPKBP1, AAR2, KNSTRN, FOSL1, ECE1, METTL24, NRIP1, HPGDS, GFI1B, CSE1L, RAB20, ABCC4, BUB1, IER2, KLRD1, KDM8, PEX11G, TEX22, CCDC150, FCER2, THADA, ULK4, PDS5B, GPAT2, LILRB4, ADAMTS14, KLF4, SLC35G1, PHYHD1, PTGER2, MGST3, DORIP1, CPOX, UROD, S100A4, SMIM13, SMARCD3, ITSN1, CD96, RBBP5, UACA, MS4A3, CD79A, PCLAF, MAP3K21, MS4A7, CLMB, C5AR1, CDK6, MLX, STX11, NDC80, BBS10, APOC1, LYZ, KIAA0232, TPGS2, CARD6, ROCK2, LRP5, DNTT, PTGES3L, ALOX5, TUBB4B, ZBTB3, AGRN, ZFAT, BTG1, VAV3, ATP2A1, IQGAP3, RAB44, STAMBPL1, TRIM47, EGR1, CACNA1F, ZNF200, SEMA4C, ANLN, SELENBP1, FHL2, TMEM170B, MMRN1, TMEM14C, ASB15, NFKBIA, SELL, ORC4, FAM178B, CD160, ZNF570, APOE, IQCK, MINPP1, PRKG1, TMCC2, CTSG, PPM1H, ARHGEF10L, SYCP2, RNASEH1, CCDC106, MAPK11, GALNT2, STX2, RAB39B, RNPC3, HCST, JAZF1, ZBTB26, VAT1, PCDH9, THEMIS, ADD2, XBP1, LIN9, EME1, SLC29A1, NFE2L2, SERPINB1, CENPP, CCNE1, LPCAT2, NDC1, FAM171A1, FGD2, IRS2, PKP2, MPO, AQP3, SLC40A1, SDR42E1, JADE1, BUB3, SLCO5A1, IL20RB, IRF7, CACFD1, CAT, EDEM1, COTL1, SEMA3C, CCDC14, AMFR, TRIM21, RRBP1, GYPE, NIPSNAP2, KCNE5, HSDL1, ZNF532, MIS18BP1, RNF14, EREG, FICD, KBTBD8, SEPSECS, MEF2C, LTBP4, CCSER1, PARS2, JAKMIP2, BACE2, SLC4A1, TM9SF1, NAA50, CCDC181, ZNF629, JCHAIN, RAB40C, AKAP12, CLHC1, HNRNPAB, FREM1, MAP2K5, NT5E, SLC71A2, ABCB4, NFAM1, PLPP7, ALDH3B1, PHACTR2, SHPRH, ZSCAN18, MME, XKR6, CXADR, SATB1, GP1BA, FZD6, FBXO7, PRTN3, CAVIN1, TNFRSF13C, BLNK, ITM2A, NMU, TPM4, MGLL, CIB2, PRR7, GPR173, SMIM1, SLC4A4, ATRIP, BHLHE40, PLAUR, KLHL32, TTK, FSCN1, BLVRB, ARID5B, TMEM71, CEP78, SSX2IP, CCDC9B, FABP5, EIF4ENIF1, ITGAM, CLCN5, CDCA4, CCDC159, IER5, VASH2, CLU, KLRB1, COL18A1, ANO7, INVS, TSPAN12, PRELID3A, LGALS3BP, IFT81, CKAP2L, DDX60, ITFG1, CPN1, CTSS, CD8A, FCER1A, KANTR, PLS1, SPC24, FCN1, SUCLG2, CD79B, CLEC12A, CEP55, BEND7, DAB2, SLC16A7, NCALD, LGALS3, IL2RB, CDON, NASP, CEP290, TUBA1C, ST3GAL5, RAB33A, PTGS2, IRF8, SLC25A23, TUBB, XYLB, NANOS1, HIF1AN, PPIL6, CITED2, TBX21, ERLEC1, TSPYL5, PRSS57, CCNF, TROAP, MS4A4A, ASF1B, KIF22, HELLS, HDAC7, KIAA0825, FAM135A, ARAP1, KIF23, DOP1B, BIRC5, NPB, RSAD2, CLPB, AGER, PBX3, RORA, HVCN1, KLF2, PPP1R12B, PRDX2, CX3CR1, TENT5A, CDKN1A, TP53INP1, SLC7A7, POU2AF1, ITK, PLCB1, PLD4, IL7, MMS22L, SPC25, SPATS2L, COL5A1, GPR161, RHOH, PRF1, OAS3, SLC25A37, LEF1, ITGB2, S100A10, ANGPT1, CDH1, HIP1, OAT, ADRA2A, NPR2, ACTR3B, CACNA1E, HDAC9, BAP1, SPDL1, TSPAN5, FTH1, ANKEF1, DHCR7, CEBPA, LGALS1, CD19, KCTD21, TFRC, RHOB, TST, KEL, PLS3, PAPSS2, SPINK2, MGAT3, SIK3, BIK, ZNF467, USP51, TTC23, ZDHHC14, BANK1, TNFSF10, AP1G2, NME4, SLC33A1, PRKCD, KLF1, UGT3A2, PRAG1, IL12A, SHTN1, ZNF34, LYPD6B, PGRMC2, VWF, CCDC138, CFP, SLFN5, INKA2, INTU, WNT5B, IL6ST, PLCXD2, PIGL, NKG7, SHCBP1, MN1, WDR54, ST6GALNAC5, GZMM, GDPD1, PDE4D, SGO1, STPG1, SLC22A4, TFEC, NPAT, ST6GAL2, SOS2, ANK1, ZNF385C, GRK5, CCL23, USP21, CD52, PPP2R3A, ADGRF3, NECAP2, MGST2, TCTN1, CYP2R1, ESR1, SELPLG, RLF, FBXO43, GM2A, SPATA1, CDKL1, CTH, CAB39L, PANK1, CBLL1, MPC2, CLEC7A, MOSPD2, FAS, CA2, CCDC57, NUCB2, FECH, GCNT7, GIPC3, SGO2, NWD1, S1PR5, DUSP1, WWP2, RIOK3, HEBP2, CD83, FRMD4B, SLC15A3, COL23A1, IL12RB2, CYTH3, PPP1R14A, MYH10, SLC8A1, BRI3BP, CHRM3, IL1B, ZBTB43, TSPOAP1, PIGQ, ABCA13, CDC20, SPEF2, PYGB, CCR2, FCRL1, RAB11FIP4, GINS2, TESC, TOX, SCML4, ZNF605, UBE2C, TADA2B, GSTO2, KLF12, GNG7, ATP7A, MITF, AEBP1, ZNF804A, SYNPO2L, NAPB, FGF13, CNP, CTTN, CRIP2, DHRS3, HYKK, YPEL4, CTPS1, TAF4B, S100Z, PKMYT1, HSPA5, TPBG, UCHL1, P3H2, XAF1, TCAF1, ATAD5, SPTB
